Source: Rummagene, which extracts columns of genes from supplementary tables. Genes are given as human symbols even where the study used another organism, and not in the table's order.

Genes (136): ABRAXAS2, ACSL6, ACVR2A, ADRB2, AKNA, AMPD2, ARL6, ARRDC2, ASXL3, BCKDK, CBLL1, CDR2, CIAO2B, CMC1, CNKSR1, CNOT4, CNST, CNTN3, CRADD, CREB3L2, CRLF3, CSRNP3, CTDP1, CWC22, DCUN1D2, DDX20, DEGS1, DENND3, DERL2, DGKZ, DIPK2A, DNAJB2, DNAJC22, DNPEP, EVC2, FAM8A1, FASTKD3, FCSK, FGD4, FGF9, FLRT3, FSCN1, GOLPH3L, GOSR2, GPBP1L1, GPRIN3, GSTZ1, GTPBP4, HERPUD2, HMGCR, IK, JRK, JUNB, KDM5A, KLHL38, KLHL8, KRABD3, LAMTOR4, LEMD3, LRP6, LRRC25, LRRC27, LRRC4C, LZTS2, MAPK7, METTL14, MRPL43, MTG2, NFKB1, NFKBID, NGLY1, NIPA2, NIPAL1, NOCT, NPAS4, NPAT, NPY1R, NR2C2AP, NUDT17, NUP214, OXSM, PALB2, PALS1, PAPOLG, PDCL, PHF12, PIK3R4, PIP5K1A, PNKD, POLR2H, POLR3H, PPFIA3, PPP1R13B, PPP1R3C, PUS3, RAB3A, RASD1, RASL11B, RASSF1, RHOF, RIPK2, RNF103, RPRD2, SACM1L, SEC14L5, SLAIN2, SLC25A22, SLC35A3, SLC41A2, SMAD4, SMAD6, SNIP1, SPTLC2, SYDE2, TENT4A, TFB2M, TGFBR2, TGS1, THRAP3, TMEM181, TRIM13, UBQLN4, WDCP, WDFY3, WDR55, YAF2, ZBTB24, ZCCHC2, ZNF217, ZNF232, ZNF500, ZNF551, ZNF623, ZNF684, ZNF707, ZSCAN32
Column: elife-42374-supp2.xlsx-sp-by-condition_interactions-ENSGID
Caption: species but showed the opposite direction of effect (at FDR of 10%; Figure 4; **Supplementary file 2**)  Table with species-by-condition interaction genes

Genes (130): ABRAXAS2, ACSL6, ACVR2A, ADRB2, AKNA, AMPD2, ARL6, ARRDC2, ASXL3, BCKDK, CBLL1, CDR2, CIAO2B, CMC1, CNKSR1, CNOT4, CNST, CNTN3, CRADD, CREB3L2, CRLF3, CSRNP3, CTDP1, CWC22, CWC25, DCUN1D2, DDX20, DEGS1, DENND3, DERL2, DGKZ, DNAJB2, DNAJC22, DNPEP, EVC2, FAM8A1, FCSK, FGD4, FGF9, FLRT3, FSCN1, GOLPH3L, GOSR2, GPBP1L1, GPRIN3, GSTZ1, GTPBP4, HERPUD2, HMGCR, JRK, JUNB, KDM5A, KLHL38, KLHL8, KRABD3, LAMTOR4, LRRC25, LRRC27, LRRC4C, LZTS2, MAPK7, METTL14, MRPL43, NFKB1, NFKBID, NGLY1, NIPA2, NIPAL1, NOCT, NPAS4, NPAT, NPY1R, NR2C2AP, NUDT17, NUP214, OXSM, PALB2, PALM2AKAP2, PALS1, PAPOLG, PDCL, PHF12, PIK3R4, PIP5K1A, POLR2H, POLR3H, PPFIA3, PPP1R13B, PPP1R3C, PUS3, RAB3A, RASD1, RASL11B, RASSF1, RHOF, RIPK2, RNF103, RPRD2, SACM1L, SEC14L5, SLAIN2, SLC25A22, SLC35A3, SLC41A2, SMAD4, SMAD6, SNIP1, SPTLC2, SYDE2, TENT4A, TFB2M, TGFBR2, TGS1, THRAP3, TMEM181, TRIM13, UBQLN4, WDCP, WDFY3, WDR55, YAF2, ZBTB24, ZCCHC2, ZNF217, ZNF232, ZNF500, ZNF551, ZNF623, ZNF684, ZSCAN32
Column: elife-42374-supp2.xlsx-sp-by-condition_interactions-Gene_symbol
Caption: species but showed the opposite direction of effect (at FDR of 10%; Figure 4; **Supplementary file 2**)  Table with species-by-condition interaction genes

Genes (1776): A1BG, ABCD4, ABHD14A, ABHD14B, ABHD16A, ABHD16B, ABHD17C, ABL1, ABR, ACBD3, ACBD5, ACKR3, ACRBP, ACSM3, ACTR5, ACTRT3, ADAMTS20, ADARB1, ADAT2, ADCK5, ADHFE1, ADM, ADNP2, ADPRS, AEBP2, AFAP1, AFF3, AFF4, AFG2A, AFTPH, AGAP1, AGAP3, AGER, AGO2, AGPAT1, AGPAT5, AGTPBP1, AHCY, AHR, AIFM2, AKAP10, AKAP13, AKAP5, AKTIP, ALG5, ALG6, ALG8, ALKBH2, ALKBH5, ALKBH6, ALOX12, AMBRA1, AMD1, AMOTL2, AMY2B, ANGPTL4, ANKAR, ANKLE1, ANKRD11, ANKRD12, ANKRD33B, ANKRD49, ANKZF1, AOC2, AP3D1, AP4B1, APEX1, APPL1, APTX, ARFGEF2, ARFGEF3, ARG2, ARGLU1, ARHGAP1, ARHGAP12, ARHGAP35, ARHGEF37, ARID1B, ARID2, ARID5A, ARIH1, ARL10, ARL5A, ARL6, ARPP19, ARRB1, ARRDC2, ARRDC3, ARV1, ASF1A, ASXL2, ATAT1, ATF1, ATF2, ATF3, ATF7IP2, ATG16L2, ATP1B2, ATP2A1, ATP6V1C1, ATR, ATRAID, ATXN1, ATXN7, ATXN7L2, AUP1, AVIL, AVL9, AVPI1, AXIN1, B4GALT5, BACH1, BACH2, BAG4, BBC3, BBS10, BBX, BCAR1, BCAS3, BCDIN3D, BCL2, BCL6, BCL7A, BCL7B, BCL9, BCR, BCS1L, BDH2, BEND5, BHLHE40, BHLHE41, BICD1, BICRAL, BIN3, BIRC3, BLCAP, BLZF1, BNIP2, BNIP3L, BORA, BPNT2, BRD10, BRD3, BRD4, BRD8, BRICD5, BRIX1, BRPF1, BTBD7, BTBD9, BTG1, BYSL, C10orf143, C12orf76, C14orf119, C18orf54, C1GALT1, C1orf35, C1orf56, C1orf74, C2CD5, C2orf42, C2orf72, C3orf62, C4orf33, C8orf48, C8orf58, C8orf76, CAB39, CALML4, CAMK1D, CAMSAP1, CAMSAP2, CAPRIN2, CAPZA2, CARD8, CARNMT1, CASP8, CASTOR1, CAV1, CAV2, CBFA2T2, CBFB, CBX8, CCDC136, CCDC137, CCDC14, CCDC142, CCDC157, CCDC17, CCDC174, CCDC180, CCDC184, CCDC40, CCDC66, CCDC71, CCDC85C, CCDC87, CCDC88C, CCL2, CCN1, CCNC, CCNE1, CCNG2, CCNL2, CCNY, CCSAP, CCSER2, CD160, CD47, CDADC1, CDAN1, CDC42EP3, CDC42SE1, CDC73, CDK14, CDK17, CDK18, CDK19, CDK6, CDKL1, CDKN1B, CDKN2D, CDYL, CDYL2, CENPC, CEP112, CEP250, CEP295, CEP350, CEP41, CEP72, CERK, CERS2, CFAP119, CFAP157, CFAP69, CFAP97, CFL2, CHCHD7, CHD2, CHKB, CHSY1, CHTF8, CIBAR1, CILK1, CIPC, CIRBP, CITED2, CKLF, CLASP2, CLASRP, CLCN2, CLDN10, CLEC2D, CLIC4, CLK3, CMKLR2, CMPK1, CMTM1, CNKSR3, CNNM2, CNOT8, CNPY4, CNST, CNTD1, COASY, COMMD5, COX19, CPEB1, CPEB4, CPOX, CPSF4, CPSF4L, CPT1B, CREB3L2, CREBBP, CREBRF, CREG1, CRKL, CROT, CRPPA, CRTAP, CRTC3, CRYBG3, CRYGS, CRYZL1, CSKMT, CSNK1A1, CSRNP1, CSTF3, CTCF, CTDP1, CTDSPL, CTDSPL2, CTIF, CTNS, CTRL, CTSC, CTSK, CTTNBP2, CUEDC1, CUX1, CWC15, CXCR4, CXXC1, CXXC5, CYB561D1, CYP2R1, CYP39A1, CYREN, CYTH3, DAB2IP, DACT3, DARS1, DBR1, DCAF1, DCAF10, DCAF16, DCDC2B, DCLRE1C, DDHD1, DDI2, DDIT3, DDIT4, DDX31, DDX39B, DDX41, DDX5, DDX50, DDX54, DDX56, DEDD2, DENND4C, DENND5A, DENND5B, DERL2, DFFB, DGCR8, DGKD, DHFR2, DHRS13, DHX32, DHX40, DHX57, DIDO1, DIP2B, DIP2C, DIS3L2, DISP1, DLC1, DMTF1, DNAH1, DNAJA1, DNAJB2, DNAJC14, DNAJC28, DNAJC4, DNAJC9, DNASE1, DNASE1L2, DNHD1, DNMT3B, DOCK1, DOLK, DORIP1, DOT1L, DPH2, DPM2, DPP9, DRG2, DTD2, DUSP1, DUSP3, DUSP4, DUSP5, DUSP7, DVL1, DYRK1A, DYRK2, DZANK1, E2F4, EDC3, EDRF1, EED, EFNA3, EGLN1, EGLN3, EGR2, EHD4, EIF2AK3, EIF3B, EIF4A2, ELAC1, ELF2, ELMO3, ELMOD2, ELMOD3, ELOVL4, ELOVL6, ELP5, ELP6, EML5, EMP3, ENDOV, ENGASE, ENO1, ENO2, ENTPD7, EPC1, EPC2, EPHA1, ERBIN, ERC1, ERCC1, ERF, ERGIC3, ERLIN2, ERMARD, ERO1A, ERRFI1, ERVK3-1, ESCO1, ESRRB, ETAA1, ETS1, ETV3, ETV6, EVI5L, EWSR1, EXO5, EXOC4, EXOC5, EXOSC4, EXTL2, FAIM, FAM107B, FAM110B, FAM110C, FAM117B, FAM120B, FAM13A, FAM149B1, FAM168A, FAM168B, FAM169A, FAM193A, FAM217B, FAM219A, FAM227A, FAM234B, FAM43B, FAM53B, FASTK, FASTKD3, FASTKD5, FBXL14, FBXL17, FBXL20, FBXL3, FBXL6, FBXL7, FBXO21, FBXO31, FBXO32, FBXO34, FBXO42, FBXO45, FBXO9, FBXW11, FEM1B, FEM1C, FER, FERMT2, FERRY3, FEZ2, FGF11, FICD, FKBP11, FKBP4, FKBPL, FLAD1, FLCN, FLYWCH1, FNBP1, FNDC3B, FNIP1, FNIP2, FOS, FOSL2, FOXJ2, FOXJ3, FOXK1, FOXK2, FOXN2, FOXN3, FOXP1, FRA10AC1, FRS2, FSAF1, FSD1L, FTO, FTSJ3, FYRD1, FZR1, GAB1, GAB2, GADD45B, GADD45G, GALNT3, GALT, GAPDHS, GATA6, GATAD2A, GATD1, GBGT1, GCLC, GCSAM, GDF11, GDPGP1, GEM, GEMIN6, GEN1, GGA2, GGA3, GIN1, GLIS2, GLIS3, GLS2, GMEB2, GNA11, GNA12, GNA13, GNB3, GNB4, GOLPH3, GPCPD1, GPR180, GPR3, GPR75, GPS1, GPS2, GPT2, GRK2, GRK5, GRPEL1, GSE1, GSK3B, GTF2E1, GTF2E2, GTF2F1, GTF2IRD1, GTPBP1, GTPBP10, GTPBP3, GTPBP4, GYS1, GZF1, HACE1, HAPSTR1, HBP1, HDAC11, HDAC3, HDAC5, HDAC9, HDHD5, HECA, HECTD3, HELZ, HEMK1, HERC3, HES1, HEXIM2, HFM1, HILPDA, HIPK1, HIPK2, HIPK3, HIVEP2, HK2, HMBOX1, HMBS, HMGXB4, HMOX1, HNRNPH1, HNRNPLL, HOMER1, HOXB3, HRH1, HSD17B1, HSDL1, HSPA8, HSPH1, HTRA2, HYAL1, HYLS1, HYPK, ID2, IER2, IFT20, IFT70B, IGF1R, IGF2BP3, IGHMBP2, IKBKB, IL10RB, IL11RA, IL17RB, ILRUN, IMP3, INCA1, ING1, ING2, ING4, INHBB, INKA2, INO80D, INSIG2, INTS14, INTS3, IP6K1, IP6K2, IQSEC1, IRF2BP2, IRF2BPL, IRF9, IRS1, IRS2, ISM2, ITPK1, ITPRIP, IZUMO4, JADE1, JAGN1, JARID2, JKAMP, JMJD6, JMY, JPH2, JPH3, JPT2, JTB, JUN, JUNB, KANSL1, KANSL2, KAT2A, KAT5, KAT6B, KAT7, KATNAL1, KBTBD2, KBTBD3, KBTBD8, KCMF1, KCNA5, KCNJ12, KCNJ14, KCNK3, KCNRG, KCTD1, KCTD10, KCTD16, KDELR1, KDM2A, KDM2B, KDM3A, KDM4B, KDM4C, KDM4D, KDM5B, KDM6B, KDM7A, KHDC4, KIAA1328, KIAA1958, KICS2, KIF26B, KIFC3, KIN, KLC3, KLF10, KLF11, KLF12, KLF16, KLF4, KLF5, KLF6, KLF9, KLHDC1, KLHL21, KLHL24, KLHL38, KMT2E, KMT5C, KRI1, KRIT1, KSR1, L3MBTL1, LAMTOR4, LAT2, LATS1, LATS2, LBHD1, LCAT, LCMT2, LCOR, LDHA, LDLRAD4, LENG8, LEPROTL1, LETMD1, LHX4, LIMD1, LIMS1, LIN54, LIPT1, LLPH, LMBR1L, LMOD1, LNPK, LNX2, LONP1, LONP2, LONRF1, LPAR6, LPCAT3, LPCAT4, LPIN2, LPP, LRCH1, LRIG2, LRRC14B, LRRC20, LRRC34, LRRC51, LRRC58, LRRC66, LSM11, LSM14B, LTB4R, LTB4R2, LTO1, LTV1, LUC7L, LUC7L3, LY6G5B, LY6G5C, LYN, LYPLA2, LYSMD2, LYSMD4, LZTS2, MACIR, MAD1L1, MAFF, MALSU1, MAML1, MAML2, MAML3, MAP2K1, MAP3K13, MAP3K2, MAP3K9, MAP4K3, MAP6D1, MAP7D1, MAPK1, MAPK7, MAPKAPK5, MARCHF1, MARCHF8, MARK2, MASP2, MAT2A, MBNL1, MCPH1, MED13L, MED16, MED17, MED18, MED22, MED23, MED31, MED6, MEF2A, MEF2D, MEN1, METAP1D, METTL13, METTL17, METTL18, METTL25B, METTL3, METTL4, MEX3B, MFSD8, MICALL1, MICU3, MIDEAS, MIMS1, MINDY2, MINPP1, MIS12, MITD1, MKKS, MKNK1, MKNK2, MKS1, MLLT1, MLLT3, MMP25, MNMIP1, MNT, MOB3C, MOK, MON1B, MORC2, MORC3, MOSMO, MPHOSPH10, MPHOSPH8, MPHOSPH9, MPV17L2, MRAS, MRFAP1L2, MRGBP, MRI1, MRM2, MRPL28, MRPL4, MRPL43, MRPS18C, MSANTD3, MSL2, MSRB3, MSS51, MTA2, MTERF1, MTERF2, MTFMT, MTFP1, MTHFD1L, MTHFD2L, MTHFSD, MTMR3, MTSS2, MUL1, MUS81, MUTYH, MXD1, MXI1, MYC, MYCBPAP, MYCL, MYO1E, MYO5A, MYO9A, N4BP2L1, N4BP3, NAB2, NADK2, NAGS, NAMPT, NAT9, NAV1, NAXD, NCK1, NCK2, NCKAP1, NCKIPSD, NCOA6, NCS1, NDOR1, NDRG1, NDST2, NDUFAF7, NEK4, NEK6, NEK7, NEK8, NELFB, NFATC4, NFIC, NFIL3, NFKBIA, NIBAN2, NIFK, NINL, NIP7, NIT1, NIT2, NLN, NOCT, NOG, NOP16, NOP2, NOP56, NOP58, NOS3, NOTCH4, NPC2, NPFF, NPRL2, NR1D1, NR1D2, NR2C1, NR2F6, NR3C1, NR4A1, NR4A3, NRG4, NRIP1, NRM, NSD1, NSUN6, NUAK1, NUAK2, NUDT17, NUDT9, NUMA1, NUP214, NUP42, NUP58, NUP85, NXF1, NXN, NYAP1, OCIAD1, OGFOD2, ORC2, ORC5, ORMDL1, ORMDL2, OSBPL7, OSBPL8, OSER1, OSGEPL1, OSGIN2, OTUB2, OTULIN, OVGP1, OXSM, OXSR1, P4HA1, PABPN1, PACSIN2, PAFAH1B2, PAG1, PAK2, PAK4, PALLD, PALM2AKAP2, PANK1, PANK3, PAQR6, PARD3, PARD3B, PATL1, PAWR, PAXX, PCNX3, PCTP, PCYOX1L, PDCD7, PDE4D, PDK1, PDZD8, PDZRN3, PELI2, PELO, PER1, PEX11A, PEX11B, PEX11G, PEX12, PFKFB3, PFKFB4, PGM2L1, PHC2, PHC3, PHF10, PHF20, PHF21A, PHF7, PHIP, PHKG2, PHLDA1, PHLPP1, PHLPP2, PHOSPHO2, PHYKPL, PIAS1, PIAS4, PIGC, PIGV, PIK3R3, PILRB, PIM1, PISD, PITPNC1, PJA2, PJVK, PKD1L1, PKDCC, PKN1, PLAG1, PLCD4, PLCL2, PLEKHA2, PLEKHA3, PLEKHF2, PLEKHG3, PLEKHM2, PLEKHO1, PLEKHO2, PLIN2, PLK3, PLOD2, PLPP5, PLPP6, PMEPA1, PMM1, PMS1, PNISR, PNN, PNRC1, POC5, POFUT4, POLN, POLR1C, POLR1H, POLR3D, POLR3F, POMK, POP1, POP4, POP5, POU2F1, PPAN, PPARGC1B, PPFIA1, PPIL4, PPM1A, PPOX, PPP1CB, PPP1R10, PPP1R12A, PPP1R13L, PPP1R15A, PPP1R2, PPP1R35, PPP1R37, PPP1R3C, PPP1R3G, PPP3CC, PPP4R1, PPT2, PPTC7, PPWD1, PRDM11, PREP, PRICKLE2, PRKAB1, PRKAR2A, PRKCE, PRMT2IP, PRMT9, PROCA1, PROSER2, PROSER3, PROX2, PRR14, PRR14L, PRR3, PRRT1, PRRT2, PRXL2C, PSME2, PSME3, PTAR1, PTPRCAP, PTRH2, PUM1, PUM2, PURA, PURG, PUS1, PUS3, PWWP2B, PXDC1, PXN, PYCR2, PYGB, PYGO2, PYM1, PYROXD2, QARS1, QRICH2, RAB11FIP3, RAB11FIP5, RAB20, RAB21, RAB2A, RAB30, RAB3A, RAB3IL1, RAB40B, RAB40C, RAB6A, RABEP1, RABL6, RAD23B, RAD54B, RAI1, RALGDS, RAP2B, RAPGEF1, RARA, RARS1, RASAL2, RASL11A, RASL11B, RASSF8, RAVER1, RBBP6, RBM12, RBM12B, RBM14, RBM14-RBM4, RBM15, RBM24, RBM33, RBM4, RBM4B, RBM6, RBMS3, RBPJ, RC3H1, RC3H2, RCBTB1, RCE1, RCOR1, RCOR2, RDH5, RECQL5, RELT, RERE, RESF1, REST, REXO1, RFNG, RFTN1, RFWD3, RFX5, RFX7, RFXANK, RFXAP, RHBDF1, RHBDL1, RHEB, RHOBTB2, RHOT1, RIC1, RICTOR, RIF1, RILPL1, RIMKLA, RING1, RIOK1, RIOK3, RLF, RMDN2, RNASEK, RND3, RNF111, RNF126, RNF145, RNF150, RNF169, RNF170, RNF180, RNF216, RNF217, RNF24, RNF25, RNFT1, RNGTT, RNMT, RNPC3, RO60, ROCK1, RORA, RPE, RPP38, RPUSD2, RRAD, RRAGA, RRAGC, RRAGD, RREB1, RSBN1, RSF1, RSKR, RSRC2, RSRP1, RTEL1, RTKN, RUNDC1, RUSF1, RWDD2A, RWDD2B, RXRA, RYBP, SACK1G, SALL2, SAMD1, SAMD4A, SAMD9, SAMTOR, SANBR, SAP30, SAR1A, SAV1, SBF2, SCAI, SCAMP3, SCAPER, SCYL3, SDR39U1, SEC11A, SEC22A, SEC23A, SEC24A, SEC31B, SECISBP2, SENP5, SEPTIN7, SERPINB9, SERTAD2, SESTD1, SETBP1, SETD2, SETD4, SETD6, SETD7, SETMAR, SF3B2, SFPQ, SFXN2, SH2B1, SH2B3, SH3BP4, SH3BP5, SH3RF3, SH3YL1, SHB, SHLD3, SHOC2, SIAH1, SIAH2, SIK1, SIK2, SIRT1, SIRT6, SIRT7, SIVA1, SIX5, SKIDA1, SKIL, SKP2, SLBP, SLC13A4, SLC16A13, SLC16A3, SLC19A2, SLC23A3, SLC24A5, SLC25A24, SLC25A25, SLC25A27, SLC25A28, SLC25A30, SLC25A33, SLC25A35, SLC25A36, SLC25A44, SLC26A1, SLC26A6, SLC2A1, SLC2A3, SLC30A10, SLC35A3, SLC35B1, SLC35B3, SLC35E1, SLC35H1, SLC37A4, SLC38A9, SLC3A2, SLC41A3, SLC5A6, SLC61A1, SLC6A13, SLC6A16, SLC8A3, SLC9A3, SLC9A8, SLFN12, SLFNL1, SLMAP, SLX4, SMAD2, SMAD3, SMAD6, SMAD7, SMAD9, SMAP1, SMARCD1, SMARCD2, SMCR8, SMIM13, SMPD2, SMTNL2, SMUG1, SNAPC3, SNAPC4, SNED1, SNN, SNRNP70, SNRPA, SNX16, SNX29, SNX32, SNX33, SNX9, SOCS5, SOCS6, SOX11, SP3, SPATA13, SPIRE1, SPOPL, SPRED1, SPRTN, SPSB2, SRP19, SRPK2, SRSF5, SRSF6, SS18L2, SSR2, ST3GAL2, ST7, ST7L, STAG3, STBD1, STC1, STC2, STK17B, STK24, STK3, STK35, STK36, STRN3, STX10, STX2, STX6, STX7, SUGP1, SUOX, SUPT20H, SUPT7L, SURF1, SV2A, SYCP2, SYDE2, SYNJ1, SYVN1, SZT2, TAB2, TADA2B, TAF1C, TAMM41, TANC1, TANC2, TAOK1, TAOK2, TARBP2, TATDN2, TBC1D12, TBC1D15, TBC1D22A, TBC1D22B, TBC1D4, TBC1D5, TBCD, TBK1, TBL1XR1, TBPL1, TCF12, TCF20, TCOF1, TCP11L2, TCTA, TCTN3, TECR, TEFM, TENT2, TENT4A, TENT4B, TET1, TET2, TET3, TEX14, TEX261, TFAP4, TFIP11, TGIF2, TGS1, THAP1, THAP6, THAP8, THOC1, TIA1, TIAL1, TICRR, TIGD1, TIMM10B, TIPARP, TIRAP, TKT, TLCD3A, TLCD5, TM2D3, TM7SF2, TMCC1, TMED4, TMEM101, TMEM117, TMEM120A, TMEM138, TMEM147, TMEM150A, TMEM165, TMEM168, TMEM177, TMEM179B, TMEM184C, TMEM186, TMEM205, TMEM216, TMEM218, TMEM267, TMEM42, TMEM50B, TMEM60, TMEM65, TMEM67, TMEM74, TMEM80, TMEM86A, TMUB2, TNFAIP3, TNFAIP8, TNIP1, TNRC6A, TOE1, TOLLIP, TOM1, TOR2A, TP53BP2, TPCN2, TPD52, TPPP, TRAF3, TRAF3IP3, TRAF6, TRAK1, TRAM1L1, TRAPPC9, TREX1, TRIM17, TRIM2, TRIM21, TRIM23, TRIM24, TRIM27, TRIM36, TRIM37, TRIM41, TRIM45, TRIM52, TRIP11, TRMT10C, TRMT13, TRMT1L, TRMT2A, TRMT5, TRPV1, TSC22D2, TSC22D4, TSKU, TSLIG3A, TSNAXIP1, TSPYL1, TSPYL4, TSR1, TSSK3, TSSK4, TTC14, TTC28, TTC31, TTC32, TTC33, TTC4, TTC7B, TTC9C, TTI2, TUBA1A, TUBB, TUBD1, TUFM, TULP4, TUT1, TWF1, TXNDC9, TXNL4B, TYW2, U2SURP, UAP1L1, UBAP1, UBE2G2, UBE2O, UBE2W, UBE3A, UBE3C, UBL3, UBOX5, UBQLN1, UBXN11, UCN, UFL1, UFSP1, UHRF2, ULK2, UMPS, UNC119, UNC50, UQCC4, UQCC5, UQCC6, URI1, USF1, USP13, USP22, USP25, USP3, USP30, USP31, USP32, USP37, USP45, USP49, USP6NL, USP7, UTP3, UVRAG, VAC14, VAMP1, VANGL1, VEGFA, VIL1, VMA12, VPS26C, VPS33B, VPS37A, VPS37D, VRK3, WASF3, WBP1, WDCP, WDR27, WDR4, WDR53, WDR55, WDR6, WDR7, WDR75, WDR81, WDR83, WDR89, WDR91, WHAMM, WIPF2, WRNIP1, WSB2, WWTR1, XPA, XPNPEP1, XRCC3, YAE1, YAP1, YEATS2, YIPF1, YJU2B, YOD1, YPEL2, YWHAG, YY1, ZBED11, ZBED5, ZBED8, ZBED8L, ZBTB1, ZBTB10, ZBTB18, ZBTB2, ZBTB21, ZBTB25, ZBTB34, ZBTB35, ZBTB40, ZBTB43, ZBTB44, ZBTB48, ZBTB7B, ZBTB9, ZCCHC14, ZCCHC24, ZCCHC9, ZDHHC13, ZDHHC16, ZDHHC18, ZDHHC6, ZEB1, ZER1, ZFAND3, ZFAND5, ZFAT, ZFC3H1, ZFP1, ZFP2, ZFP30, ZFP36L1, ZFP36L2, ZFP62, ZFP82, ZFPM1, ZFPM2, ZFYVE9, ZGLP1, ZHX2, ZIK1, ZKSCAN3, ZKSCAN4, ZKSCAN5, ZKSCAN7, ZMIZ1, ZMYM1, ZMYM2, ZMYM6, ZMYND11, ZNF112, ZNF12, ZNF124, ZNF132, ZNF148, ZNF16, ZNF160, ZNF169, ZNF174, ZNF195, ZNF200, ZNF211, ZNF222, ZNF225, ZNF226, ZNF227, ZNF230, ZNF232, ZNF235, ZNF236, ZNF251, ZNF26, ZNF266, ZNF282, ZNF292, ZNF3, ZNF30, ZNF302, ZNF317, ZNF32, ZNF334, ZNF345, ZNF347, ZNF395, ZNF398, ZNF407, ZNF408, ZNF416, ZNF419, ZNF436, ZNF45, ZNF451, ZNF460, ZNF461, ZNF48, ZNF484, ZNF485, ZNF491, ZNF496, ZNF497, ZNF512, ZNF516, ZNF518A, ZNF521, ZNF530, ZNF540, ZNF544, ZNF546, ZNF547, ZNF549, ZNF551, ZNF559, ZNF566, ZNF569, ZNF576, ZNF584, ZNF592, ZNF598, ZNF599, ZNF605, ZNF620, ZNF627, ZNF638, ZNF639, ZNF646, ZNF653, ZNF654, ZNF655, ZNF671, ZNF678, ZNF688, ZNF689, ZNF691, ZNF7, ZNF710, ZNF75A, ZNF770, ZNF777, ZNF787, ZNF789, ZNF79, ZNF790, ZNF793, ZNF805, ZNF830, ZNF84, ZNF844, ZNF875, ZNRF3, ZRANB1, ZRANB2, ZSCAN16, ZSCAN2, ZSCAN23, ZSCAN26, ZSCAN29, ZSCAN30, ZSCAN9, ZSWIM3, ZSWIM6, ZUP1, ZXDC, ZZZ3
Column: elife-42374-supp3.xlsx-conserved-ENSG00000000419
Caption: genes that respond to hypoxia only in humans (human-specific response genes; Figure 5 and **Supplementary file 3**)  Table with all genes assigned to the four gene expression response categories

Genes (182): AAR2, ABCB6, ABHD13, ADAT1, AGGF1, AHDC1, AKT3, ALG2, ANP32A, AP3M1, AQP11, ARHGAP45, ARHGEF10L, ASTE1, ATG14, BCKDK, BCL10, BET1L, C12orf60, C6orf141, C6orf47, C9orf85, CASKIN1, CBX4, CCDC9, CDC25A, CDK9, CGRRF1, CHD8, CIART, COG2, COQ4, CTDSP1, DAPK3, DBP, DCAF17, DCAF5, DCK, DDHD2, DNPEP, EBAG9, EDEM3, EIF5, ELFN1, ELOVL5, EXOSC3, FAF2, FAM78A, FAM8A1, FBXO41, FDXACB1, FGFR1, FGFR1OP2, FLRT3, GAR1, GLCCI1, GLCE, GLOD4, GRSF1, GSTO2, GTF3C1, HARBI1, HECTD2, HMGCR, HOXB2, INTS9, JPH1, JRK, KCNA4, KIF26A, KLHL2, KRABD3, LGALSL, LPCAT1, MCTS2, MED15, MEGF8, MEIS1, MEPCE, METTL14, MFAP1, MOB1A, MPI, MRFAP1L1, MRPS25, MRPS6, MSTO1, NAIF1, NCOA1, NEB, NELFA, NUP153, NUS1, OSR1, PALB2, PDCD11, PDP2, PHF24, PIK3R4, PITPNM1, POLR1F, PPP1R3E, PPP4R2, PPP6R1, PRR7, PRRC2C, PSMD12, PTPRS, PUS10, QTRT2, R3HDM4, RADIL, RASD1, RBM45, RCAN1, RFT1, RNF19B, RNPEPL1, SCOC, SERGEF, SLC11A2, SLC16A5, SLC16A9, SLC30A6, SLC35B4, SLC35D2, SLC67A2, SMG8, SMIM5, SNAPC5, SNX25, SNX30, SRF, SRGAP2B, SYT2, TBC1D13, TBC1D20, TBCCD1, TBP, THAP2, TIMCC, TLCD1, TMCO6, TMEM33, TMEM74B, TMT1A, TOPORS, TRIM13, TRIM56, TSHZ1, TTL, TUBB4B, TUSC2, TWNK, TYW5, UBE4A, UBLCP1, ULBP3, UPK2, VHL, VPS37C, VPS4B, WDR73, WEE1, ZBTB39, ZBTB4, ZCCHC2, ZDHHC12, ZKSCAN1, ZNF214, ZNF215, ZNF253, ZNF425, ZNF470, ZNF548, ZNF567, ZNF589, ZNF708, ZNF776, ZSCAN25, ZSCAN32, ZSWIM5
Column: elife-42374-supp3.xlsx-human-sp-ENSG00000007866
Caption: genes that respond to hypoxia only in humans (human-specific response genes; Figure 5 and **Supplementary file 3**)  Table with all genes assigned to the four gene expression response categories

Genes (394): AAAS, AADAT, ABI1, ABL2, ACAD8, ACD, ACOT8, ADGRL3, ADRA2C, AGO3, AJUBA, AKAP3, ALDH8A1, ALMS1, ALPK1, ANAPC7, ANKDD1A, ANKRD1, ANKRD13D, AP1G2, AP4E1, APRT, ARB2A, ARHGAP19, ARHGAP24, ARHGAP5, ARL6IP4, ARSJ, ASB1, ASIC3, ASXL3, ATE1, ATP6V1D, ATXN2L, B4GALT3, BACC1, BCAR3, BCL11A, BCL11B, BDNF, BLOC1S1, BMPR2, BOK, BOLA1, BRAF, BRINP1, C10orf88, C14orf132, C2orf76, CALCOCO2, CBL, CBX3, CBY1, CCDC110, CCDC159, CCNH, CCS, CDC42EP4, CDK2, CDK8, CDKAL1, CDPF1, CEL, CEP43, CERT1, CFAP70, CHRM3, CKAP5, CMIP, CNOT2, COMMD3, COP1, COQ10A, COX15, COX18, CRLF3, CSNK1A1L, CSRNP3, CUL5, CXXC4, DACT1, DAPK1, DBF4B, DCUN1D2, DDI2, DDRGK1, DEF6, DGKE, DIPK2A, DISC1, DNA2, DNAJC25, DUSP28, DYRK3, DZIP3, EBLN2, EFR3B, EIF2A, EIF2D, EIF4H, ELK4, ERI1, EXOC2, EXOSC2, FAM161A, FAM171A1, FAM171B, FAM184B, FANCA, FANCL, FARS2, FBXL15, FBXO30, FBXO8, FCSK, FILIP1, FMO5, FNBP1L, FRMD6, G6PC3, GATAD2B, GBX2, GLMN, GLUL, GMFB, GPATCH4, GPBP1L1, GPR156, GSR, GSTA4, GSTZ1, H4C16, HABP4, HACD4, HAGHL, HERPUD1, HLA-DMA, HMGB2, HNRNPR, HNRNPU, HPS4, HYAL2, IFIT1, IFT27, IFT46, IGFBP6, IKZF5, IL18BP, IRF3, KAT6A, KCTD8, KDM5A, KIAA0040, KLC4, KMT5A, KRABD5, KRT8, KYAT3, LCORL, LEMD3, LIN7C, LINS1, LPAR2, LRRC25, LRRC27, LRRC4, LSM5, LSM8, LYRM1, LYRM2, MAGI1, MAP2K4, MAP3K11, MAP3K12, MAPKAPK2, MAPRE1, MB21D2, MBD4, MCL1, MDH1B, MDM2, MED13, MFF, MFSD2A, MGA, MGRN1, MKLN1, MOV10, MPHOSPH6, MPP3, MPP7, MPV17, MRAP, MRPL53, MRPS15, MSH3, MSH6, MTBP, MTDH, MTG2, MTMR11, MTPAP, MVK, NAA80, NBR1, NCOA2, NDUFAF5, NDUFV3, NEIL1, NEURL4, NFKB1, NFKBID, NICN1, NIPA1, NME3, NMT2, NNAT, NR3C2, NT5DC3, NUDT6, NXNL2, ODC1, OGG1, OSGEP, OTUD6B, PAPLN, PAQR7, PARP2, PATJ, PBRM1, PCBP2, PCDH12, PCED1A, PCSK4, PDCL, PDLIM5, PELI1, PEX3, PGAP2, PGAP4, PHF12, PIAS2, PIK3C3, PIN1, PIP5K1C, PLEKHJ1, PLEKHM1, PLEKHM3, PLK2, PM20D2, PPCDC, PPIL3, PPM1M, PPME1, PPP1R13B, PRMT2, PRPF40B, PSD4, PSENEN, PTGS2, PWP2, QPCTL, R3HCC1L, RABGGTB, RALGAPA1, RAPGEF2, RAPGEF6, RASGEF1B, RB1CC1, RBM27, RFX1, RHBDD2, RHOU, RIPOR3, RNASEL, RNF144A, RNF2, RNF4, ROCK2, RPL10A, RPUSD4, RUSC2, SACS, SAP30L, SASS6, SBNO1, SBNO2, SF1, SGTB, SINHCAF, SIX4, SLAIN2, SLC15A4, SLC25A22, SLC2A9, SLC4A11, SLC60A2, SLCO1C1, SLU7, SMAD4, SMARCC1, SMC3, SNF8, SOX4, SOX5, SP110, SPATS2, SPECC1L, SPOUT1, SPRY1, SPTLC2, SRA1, SRBD1, SRFBP1, SRSF10, SRSF7, STK11IP, SUZ12, SWAP70, SYNCRIP, SYNGR1, TAF6, TBC1D14, TGFBRAP1, TGM1, THAP3, THNSL1, THOC6, THYN1, TIAM1, TIGD7, TJP2, TMEM25, TMEM79, TMEM91, TNFRSF25, TNIK, TOMM20, TRAPPC10, TRAPPC13, TRIB1, TRIM33, TRIM58, TRIM65, TSHZ2, TTLL4, U2AF1L4, UBA2, UBE2R2, UBQLN4, UBXN7, UGCG, UNC5CL, UQCC3, USP42, USP46, USP47, VCPIP1, VPS35, VPS9D1, VTI1A, WDR26, WDR36, WDR70, WHR1, WRAP73, XKR4, YBEY, YTHDC1, ZBTB37, ZC3H12A, ZC3H8, ZEB2, ZFYVE19, ZHX3, ZNF107, ZNF20, ZNF300, ZNF326, ZNF346, ZNF391, ZNF44, ZNF500, ZNF514, ZNF564, ZNF583, ZNF609, ZNF623, ZNF667, ZNF697, ZNF707, ZNF83, ZSCAN1, ZSCAN31
Column: elife-42374-supp3.xlsx-chimpanzee-sp-ENSG00000003400
Caption: genes that respond to hypoxia only in humans (human-specific response genes; Figure 5 and **Supplementary file 3**)  Table with all genes assigned to the four gene expression response categories

Paper: PMC6538380
